Paper: PMC13787612
Source: Rummagene, which extracts columns of genes from supplementary tables. Genes are given as human symbols even where the study used another organism, and not in the table's order.

Column: KRNB_A_2763191_SM5532.docx-6-Protein
Genes (5): AARS1, AATF, ABCF1, AGGF1, AKAP1
